Source: Rummagene, which extracts columns of genes from supplementary tables. Genes are given as human symbols even where the study used another organism, and not in the table's order.

Genes (11): MUTYH TDG UNG SMUG1 MPG MBD4 NEIL2 NTHL1 NEIL3 NEIL1 OGG1
Column: ijms-24-09594.nxml--Enzyme
Caption: be classified by their substrate specificity, structural organization, and the presence of AP-lyase activity (**Table 1**)  Human DNA glycosylasesUNGSMUG1TDGMBD4NTHL1MYHOGG1AAGNEIL1NEIL2NEIL3

Paper: PMC10253626
